Paper: PMC11892293
Source: Rummagene, which extracts columns of genes from supplementary tables. Genes are given as human symbols even where the study used another organism, and not in the table's order.

Column: 12967_2025_6152_MOESM1_ESM.xlsx-Sheet1-Table_S1_Summary_of_tertiary_lymphoid_structures_genes
Genes (39): CCL18, CCL19, CCL2, CCL20, CCL21, CCL3, CCL4, CCL5, CCL8, CCR5, CD200, CD38, CD4, CD40, CD5, CSF2, CXCL10, CXCL11, CXCL13, CXCL9, CXCR3, FBLN7, GFI1, ICOS, IGSF6, IL10, IL1R1, IL1R2, IL2RA, IRF4, MS4A1, PDCD1, SDC1, SGPP2, SH2D1A, STAT5A, TIGIT, TNFRSF17, TRAF6

Column: 12967_2025_6152_MOESM1_ESM.xlsx-Sheet4-Table_S4_Intersection_gene_among_different_TLSclusters
Genes (159): ABI3BP, ADA2, AIM2, AOAH, AP1M2, APBB1IP, APOL3, ARHGAP15, ARHGAP9, ARHGEF6, ASPHD1, BCL2, BIN2, C1orf162, CALCRL, CARD8, CCDC69, CCL19, CCL5, CCR2, CCR5, CCR7, CD1D, CD2, CD226, CD247, CD34, CD36, CD38, CD3D, CD3G, CD48, CD6, CD74, CD8A, CD96, CIITA, CLEC10A, CLEC1A, CLIC2, CORO1A, CTSW, CXCL10, CXCL13, CXCL9, CXCR6, CYFIP2, CYP1B1, DENND1C, DNASE1L3, DOCK10, EBF1, EDNRB, ELMO1, EMCN, EOMES, EPB41L3, EPS8L2, FAM78A, FASLG, FGL2, FLI1, FYB1, GAB3, GAPT, GBP5, GFI1, GIMAP1, GIMAP4, GIMAP6, GIMAP7, GIMAP8, GLCCI1, GMFG, GNG2, GPR171, GPR18, GZMA, GZMK, HCLS1, HCST, HERC1, HLA-DMB, IDO1, IGF1, IKZF1, IL10RA, IL18RAP, IL33, IL7R, ITGA4, ITGAL, ITK, ITM2A, JCHAIN, KBTBD8, KLRB1, KLRG1, LAMP3, LCP1, MAP4K1, MCOLN2, MEF2C, MPEG1, MS4A6A, NCF4, NCKAP1L, NGFR, NKG7, NLRC3, P2RY13, P2RY14, P2RY8, PECAM1, PLPP1, PPP1R16B, PRCP, PREX1, PRF1, PRKCB, PRKCH, PRKCQ, PRSS8, PTPN7, PTPRC, PTPRCAP, PYHIN1, RAB39B, RAMP2, RASAL3, RBP5, RCSD1, RGS18, RNASE6, S1PR1, SAMD3, SAMHD1, SASH3, SCML4, SELP, SH2B3, SH2D1A, SH2D3C, SHE, SIRPG, SLA2, SLAMF1, SLC8A1, SLC9A9, SMAP2, SPOCK2, STAT4, TBC1D10C, TIPE2, TNFSF13B, TRAF3IP3, TRIM22, WDFY4, ZNF831

Column: 12967_2025_6152_MOESM1_ESM.xlsx-Sheet5-Table_S5_ssGSEA_score_constructed_genes_obtained_by_univariate_cox_regression_analysis
Genes (20): BCL2, CCL19, CCR7, CD34, CLEC10A, CLIC2, DNASE1L3, EBF1, EDNRB, FGL2, GIMAP7, IL33, ITM2A, PLPP1, PPP1R16B, PRCP, PTPN7, RAMP2, SHE, SLC9A9
